Paper: PMC9844638
Gene lists read by software from the paper's tables and supplementary files (Rummagene). Names were converted to human gene symbols, whatever the organism studied; row order is not kept.

Column: CAM4-12-760-s001.xlsx-Supplementary_Table_S1-Supplementary_Table_S1_The_m6A-related_LncRNA_and_its_correlation_obtained_by_coefficient_correlation_analysis_Cor_0_4_or_Cor_-0_4_p_0_001
Caption: LncRNA and its correlation coefficient obtained by coefficient correlation analysis were listed in Table **S1**  Table S1  Click here for additional data file
Genes (21): YTHDC1, METTL3, FTO, ZC3H13, YTHDF2, WTAP, RBM15B, YTHDC2, IGFBP3, IGFBP2, RBM15, LRPPRC, METTL16, FMR1, IGFBP1, VIRMA, YTHDF3, HNRNPC, HNRNPA2B1, RBMX, METTL14

Column: CAM4-12-760-s001.xlsx-Supplementary_Table_S24-Unnamed_1
Caption: LncRNA and its correlation coefficient obtained by coefficient correlation analysis were listed in Table **S1**  Table S1  Click here for additional data file
Genes (114): ESPNL, POLQ, CHRNA6, LOX, EGFLAM, TWIST1, XG, NALCN, FN1, INSM2, SYNC, GPX8, RDH10, PROK2, SIT1, STK32B, ESM1, SCD, GRIN1, CD274, PTPRT, PCDH20, LRTM2, ALPK2, G6PC1, ATF3, ENO4, GJC1, GFRA1, CCDC42, CYP1A1, SGSM1, NAA11, KCNC2, FSTL1, GLRX, LZTS1, TNFRSF11B, LTF, GATA6, CALU, VASN, TRIM29, HS3ST3A1, STAC, CSMD3, RBM46, CPEB3, NALF1, F2RL2, GABBR2, HOXA3, NPNT, FAM156B, FBLN5, MARVELD1, CD276, NOG, MOBP, HAMP, MMD2, SHC1, RASEF, ADAMTS3, LAMC1, RIMS2, HPSE2, PPM1L, FBXO17, ASF1B, ATP8A1, TES, SOX8, ARPP21, NUAK2, WNT16, DDIT4L, MSN, LAMC3, SBSPON, VDR, SCN3A, C1RL, ELFN2, GATA4, KIAA0040, NYAP2, SHCBP1, TFAP2C, LATS2, SERPINH1, TRHDE, XKR8, KCNB1, KIF14, CDK2, CRB2, COL8A2, REM1, VEGFA, ALDH1A3, FAM216B, KIF21B, CLDN23, CLVS2, GABRB3, ARHGAP18, MAGEC2, GNAL, SMOC1, DLGAP1, TP73, SEMA3F, KYNU
